Gene lists read by software from the paper's tables and supplementary files (Rummagene). Names were converted to human gene symbols, whatever the organism studied; row order is not kept.

Genes (36): NLRC4, ZMIZ1, RASGRP1, LRRK2, MMP24OS, USP1, CREM, GRIK4, ANTXR2, MLN, SATB2, FBLIM1, CUL1, NXN, MGAT5, NKX2-3, ADRA1D, ZGPAT, GPR35, NXPE1, NEK7, THSD7A, PTK2B, PLXNA4, C1orf141, COMT, PROCR, SHROOM3, NPSR1, ARNT, PARD3, FCAR, ESR1, ERAP2, BACH2, IL23R
Column: Data_Sheet_1.xlsx-Table_S1_SNPs-Overlapped_Gene
Caption: ordination showed two groups, consisting of high- and low-frequency SNPs among Mestizos (Figure 1, **Table S2**)  Genes associated to SNPs of Table S1  Click here for additional data file

Genes (38): NLRC4, FOSL2, TAGLN2, MGAT5, CUL1, FBLIM1, USP1, ZGPAT, ERAP2, ADRA1D, RASGRP1, CREM, NEK7, NKX2-3, MMP24OS, COMT, KIR3DL2, NXPE1, PROCR, ESR1, THSD7A, GRIK4, SATB2, ZMIZ1, NXN, C1orf141, ARNT, ANTXR2, PTK2B, MLN, IL23R, BACH2, LRRK2, SHROOM3, GPR35, PARD3, NPSR1, PLXNA4
Column: Data_Sheet_1.xlsx-Table_S2_Transcripts-Symbol; Data_Sheet_1.xlsx-Table_S2_Transcripts-Gene
Caption: ordination showed two groups, consisting of high- and low-frequency SNPs among Mestizos (Figure 1, **Table S2**)  Genes associated to SNPs of Table S1  Click here for additional data file

Paper: PMC7098960
